Gene lists read by software from the paper's tables and supplementary files (Rummagene). Names were converted to human gene symbols, whatever the organism studied; row order is not kept.

Genes (14): S100B, CTSG, GLDC, OLFM4, MYOM2, SCARA5, ELANE, NLRP7, TMIGD3, KCNH4, CUX2, SIRPB2, UCHL1, CCR9
Column: medi-104-e41917.nxml-Table_1-Gene_symbol

Genes (6): MAPK3, IL6, STAT3, MAPK1, TNF, AKT1
Column: medi-104-e41917.nxml-Table_3-Gene_symbol

Genes (230): TOP2A, SOD1, GABRA5, CHEK1, LDLR, MTTP, ABCC1, HSP90AB1, CHRM3, RXRA, SLC6A2, E2F2, IFNG, DGAT2, SLC6A4, NKX3-1, STAT1, SLC6A3, PCOLCE, HSD3B1, AR, IGF2, NCOA2, MAPK3, IL1A, TOP1, TGFB1, CDKN1A, VEGFA, HSPB1, MAOB, AHSA1, DRD2, ADRB1, PTGER3, MAPK8, IL10, PRKCA, PYGM, SCN5A, E2F1, CXCL2, EGFR, IRF1, GJA1, PON1, DIO1, AKR1C1, ADRA1B, HSF1, CASP3, PLB1, ESR2, CHEK2, GSR, RXRB, PLAT, PKIA, BAD, PARP1, MAPK1, RUNX2, CASP9, BAX, CDC37, HTR3A, ADRA2C, ABAT, CALM1, CAT, CYP2B6, ADRB2, RASSF1, VCAM1, F7, DRD1, RASA1, CAV1, ACHE, MMP9, ADRA2B, PPARD, RUNX1T1, BCL2L1, DUOX2, XDH, PRKCB, MAOA, CCL2, AHR, HIF1A, FASN, BIRC5, ADRA2A, IL4, OPRM1, SLC2A4, CCNB1, GSTM2, CHRM1, MMP3, CHUK, GOT1, BACE1, MAPK14, NCOA1, KDR, ADIPOQ, GABRA1, ERBB3, CTSD, THBD, HMOX1, ICAM1, PSMD3, NR1I3, OPRD1, MYC, AKR1C3, IL1B, KCNH2, OLR1, TNF, MPO, SIRT1, ERBB2, CDKN2A, CHRNA2, CTNNB1, ACACA, ADH1C, PTEN, PDE10A, APOB, NPEPPS, EGF, INSR, MMP10, ADRA1A, FOS, HTR2C, CTRB1, POR, CLDN4, CHRM4, COL1A1, CXCL8, SOAT1, CES1, MMP1, AKT1, DCAF5, PPARA, PPARG, CYP1B1, ODC1, F3, KCNMA1, PIK3CG, NFE2L2, ACP3, PLAU, NCF1, FOSL2, CHRM5, CHRM2, GSTP1, RAF1, HSD3B2, IL2, MAPK10, STAT3, CCND1, TP53, NOS2, NQO1, GABRA2, RELA, RB1, CASP8, CRP, MAP2, GRIA2, IL6, CYP1A1, SREBF1, DPP4, CYP3A4, PTGS2, GSTM1, CA2, PGR, SPP1, HK2, CCNA2, CASP7, SOAT2, SELE, HAS2, IGFBP3, CACNA1S, NR3C2, CXCL10, ELK1, CYP1A2, BCL2, DRD5, SLPI, ATP5F1B, KLF7, GSK3B, ADRA1D, GABRA3, ESR1, NR1I2, SERPINE1, HTR2A, CD40LG, MMP2, MT-ND6, PTGS1, COL3A1, ALOX5AP, IKBKB, NFKBIA, EIF6, HMGCR, LTA4H, DRD4, CXCL11
Column: medi-104-e41917-s001.xlsx-Sheet1-Gene_symbol; medi-104-e41917-s004.xlsx-Sheet1-Drug

Genes (241): MPO, ZNF285, TPST1, HSPA6, H2BC21, KIF11, CEACAM1, PLD4, LRRC36, UCHL1, SCAMP5, KCNJ15, AUNIP, JCHAIN, TNFRSF17, PABPN1L, CHEK1, NOG, ST6GALNAC3, GRIN3A, ROR2, CBS, PKD1, TM4SF19, PITX1, PLG, AIM2, USP28, LEKR1, PPP1R14A, ELANE, PLIN5, APCS, OLFM4, KIF20A, PLIN4, TNFRSF21, TSGA10, HMMR, GINS2, CYP27A1, LIMK2, KCNH4, ZNF488, KLKB1, RETN, TMIGD3, PANX2, KANK1, GLDC, HCRT, ADM, HTR1B, SMIM1, CD160, FCAR, TUBB2A, NLRP7, PTPRM, ZNF528, OR1L3, CRHR2, IL1R2, TSC22D2, MZB1, ARG1, HPR, SBK3, TXNDC5, SPATA22, ADGRA3, NANOG, MADCAM1, CCNB2, ECE2, ANXA3, OIP5, WDR5, SMIM31, CLEC4D, SKA3, CLCN3, LYZL1, NCAPG2, CCR9, FXYD1, TNFAIP6, CP, ABL1, HTR2A, EPHX4, ERAP2, SLC16A10, TRIP13, OR2B2, RBFOX3, NLRP2, SLC22A4, FBLN2, PKDREJ, KCNV2, MYBPC3, KIFC1, AZU1, FBXO16, ACSL1, PIH1D2, HMGB3, SLC22A15, STPG4, SGCE, NRCAM, MFSD2B, MYOM2, MBP, SYDE1, ACSBG1, LTF, SLC6A17, NAIP, REN, MYL9, GBP6, LGALSL, SLC11A1, PLPP2, BUB1B, SIRPB2, NOS1AP, NPHS2, SAMD14, FZD3, HEPH, NR5A1, ZNF549, CEACAM7, CTSG, VPS37A, GK, ISLR2, HUS1B, TMEM88, HP, LCN2, SOFU1, SLPI, NUF2, CNTNAP2, APOBEC3B, TSPAN6, TSSK4, ZNF215, MCEMP1, DYSF, SERPINE2, CD163L1, KLHL31, SLC26A8, IGF1, CLEC4E, OSBPL6, FCGR1A, KCTD3, BNC2, IL1RN, LRG1, S100B, COL5A2, SIPA1L2, HPDL, TMEM253, P3H2, SPC25, BUB1, TMEM53, HJURP, GPLD1, ZNF45, DLGAP5, SEZ6L2, FA2H, COL6A2, MATN1, AR, SLC35F3, GARIN1A, KIF20B, WDFY3, CRYM, CLEC18B, ECHDC3, FAM131B, AKR1C1, SLC25A10, JHY, B3GNT5, SCARA5, METAP2, VIPR2, RNF225, OLFM1, MTBP, CLEC5A, CD38, B4GALT5, SSC5D, CYP4F2, BIRC5, CDNF, ZNF816-ZNF321P, SLC4A4, SMN1, CNN3, PRPH, CPNE6, KRT86, GSTCD, ALKAL2, CDCA2, B3GAT1, FAM184A, IRAG1, CUX2, SLC29A4, CLEC2D, DIAPH3, SARM1, CAMP, STEEP1, TMTC3, GK3, FBXL13, ACVR2B, OR10A5, OR6K2, WNT5B, ZDHHC21, ZFP2, CENPL, RAB23, SH3TC2
Column: medi-104-e41917-s002.xlsx-Sheet1-symbol; medi-104-e41917-s003.xlsx-Sheet1-GEO

Genes (68): IFNG, MARCHF1, MMP1, FBN1, ABCB6, OPRM1, BSCL2, IL1RN, PTK2B, IL1B, ELN, FBN2, COL11A1, CHRNA3, FAS, ALDH2, ACAN, IGF1, TNF, CXCL8, LIF, PTGS2, IL17A, IL33, AKT1, MOK, NGF, STAT3, IL1R1, MMP3, AGER, IL2, BDNF, AMH, FTH1, VDR, IL22, FASLG, TNFSF11, IL23A, EYS, GAP43, IL6, ADAMTS3, GDF5, IL21, AKT2, CASP9, CASP3, MTOR, APRT, COMT, IL1A, IL10, ADAMTS4, MMP9, CDKN2A, THBS2, CHRNA5, MT-CO2, PDE2A, KIAA1217, IL37, FGF1, MFAP1, MMRN1, STOX1, ASIC3
Column: medi-104-e41917-s003.xlsx-Sheet1-DisGeNET

Genes (948): FUS, PCDH15, PLD1, TNFRSF11B, COL12A1, PMS2, BAG3, PPARG, TERT, CALML4, DNAJB6, AGK, AR, THOC7, ATP12A, PURA, TGFB3, PTS, TAF1, FTO, SLC6A4, CST3, ADA, KMT2D, ANKH, NAA60, DVL2, CDH23, LTF, CKMT1B, GCLC, VCAM1, GORAB, GLYATL1, GJB2, BAZ1A, KLK3, HMOX1, HSP90AA1, HS6ST1, RAB3GAP2, EPO, LRP4, NPY2R, SMAD3, POMT1, SMAD2, GPHN, NSD2, DLK1, TIMP1, CHST3, ATP6V0A2, TENT5A, PDHA1, PEX12, APEX1, CDK19, GNAS, CRHR1, CNMD, ACP5, NIN, PPBP, MMP13, CALB2, HIF1A, BAX, PHEX, IL18, SERBP1, AXIN1, CREBBP, MMP7, MSX2, GATA4, MT-ATP6, DLGAP1, TYR, CAT, MAPK3, GRIN2A, NEB, RPS6KB1, TNF, GTF2I, MYC, LOX, USH2A, BDNF, VDR, BCOR, LTBP2, SLC26A3, THY1, DICER1, SP1, HSD17B1, MITF, AFG3L2, CRH, CSF1, COL5A2, TRPS1, NTRK1, ANXA5, ZP2, KRAS, HSPA4, RHOA, CYCS, SRC, BIN1, MYPN, SCN10A, SOX10, SRY, EXTL1, KBTBD13, PSTPIP1, BAMBI, TFAM, STRADA, PIK3CB, HSPB1, SELENON, IL10, COG4, NAA50, MUC1, LEP, PTN, IL5, GPC6, GLA, MFN2, FGF18, GDAP1, SERPINF1, ADAMTS4, SCX, DSPP, ABCA1, NPR3, HTR2A, FGFR3, GSTM1, GRIA2, SLC39A13, LRRK1, NOG, BSCL2, IGFBP5, H3C13, JUP, ESCO2, HLA-DQA1, GSN, OXT, BMPR2, FLNC, DYNC1H1, ADAMTS17, IL1RAPL2, PLAG1, IGF2, IL3, CCNC, B2M, AHSG, ADSL, PABPC1, AVP, NFKBIA, FGFR1, WNT10B, LZTR1, HSPA1A, F2, IL6, MYOC, TGFBR1, FGF2, MYLK, SMAD4, TP53, MTHFR, SYNM, CKM, MUC16, S100A1, AQP3, BCL7B, VPS13B, RET, PLA2G6, C3, KCNN4, NAA11, LAMA5, COL6A1, SPTBN1, HNRNPA2B1, SOX5, ARSB, CASR, KNG1, CFTR, KIF1A, NFATC1, F5, SALL1, NF1, TMEM67, CRP, SLPI, EGF, CDKN1C, B3GLCT, MED13, ZEB2, CBS, GTF2IRD2, SPG7, CX3CL1, MMP3, AJAP1, VEGFA, PLS3, PCGF1, METTL27, GDF5, RAB6B, NOD2, ADAM17, CCK, VCP, LIMK1, NOS2, HCCS, GUSB, CR1, PIK3CA, FANCA, PDE5A, CTNNA1, ENPP1, VPS13D, COMP, EIF4H, CLCN7, IL18RAP, CBL, SMN1, KRIT1, SLC37A4, B3GAT3, CASK, CDKN3, VTN, KRT5, STX1A, MYO7A, DLX3, S100B, SP7, CYP27B1, DAG1, KRT18, PDGFRB, TAP1, MYOT, MID2, MSX1, GALC, MED12L, TSC2, SOD1, CCL5, CD44, TXN, BMP2, ATXN7, CTNND2, VKORC1, HFE, TBX3, LRP2, HDAC2, FOXE3, SELL, LRP5, ENO2, PRKACG, SPRED2, RB1, H3-4, NFIX, MGP, ITGAM, CDK8, SPARC, MBD3L5, IHH, PRPS1L1, ODAD4, COL2A1, INF2, CSF3, HDAC9, BGLAP, CDKN1A, POSTN, BANF1, MPZL1, EGFR, DBH, GJA1, LIN7A, WNT4, MIA3, ADIPOQ, ACHE, PAPSS1, QDPR, XYLT1, TEK, TIMP3, FGF8, MAP2K2, BMP6, EDNRA, CREB3L1, CAV1, SI, HMGA2, GM2A, WT1, SLC4A4, PKM, SELP, STX6, ATF6, CXCR2, STUB1, CTSK, TARDBP, FAT4, DRD3, KANSL1, MEN1, LTBP1, MBL2, EXT1, GDNF, HSPA8, CHST14, CTNNB1, NF2, PYROXD1, GSR, BMPR1B, PLG, CCN2, TNFRSF11A, MSH6, NPC2, PTHLH, GDF2, ATF4, TRIP11, HS2ST1, FGF3, PARP1, NEU1, ATF3, IBSP, CHST11, SLC9A6, TNFRSF1A, GFAP, CKB, SLC4A1, CP, ALK, MAML3, TWNK, ATXN1, APC, H3C12, ZIC3, SNRPN, GSTT1, TMEM270, CD4, RRM2B, MYH11, GRM1, TRPM6, HAX1, PVALB, GH1, CALCA, PLCB3, AP1S2, IDUA, CXCL12, FGFR2, F3, AFF2, DMP1, NRXN1, NRP1, CHAT, PTPN11, MED13L, COL9A2, ESRRA, FRMD7, CLCN3, TPM3, POLD1, MTOR, POMC, FHL1, SMARCA4, HP, TRPV4, SDHD, MADD, PEX1, DNAH8, ADCY10, ATRX, GAL, CALML3, ACTC1, ADGRG1, UPF3B, HOXD13, IL15, SLC10A7, EMP1, IGF1R, CDKN2A, BMP4, CHST6, GBA2, KIF1B, ADNP, AQP1, CCL2, ITGB1, ACE, TSC1, FGF7, FN1, LDLR, CAPN2, DYSF, CD34, IL17A, CACNA1S, ESCO1, PDGFRA, CD8A, NEK8, MAGI2, MECP2, CAMK2A, ARRB2, NTRK2, FKTN, CALM3, MMP8, CLCN5, ELN, LRP6, SLC9A3, HSPA5, HSPG2, DCHS1, MATN3, SLC25A1, CREB1, NOTCH1, CASP3, NPHP1, LMNA, ALPL, PRMT7, SLC26A4, CTCF, GRM5, ACVR1, EP300, GC, FOS, SMARCA2, SLC25A4, ADAMTS7, COL6A2, VIM, DNMT1, NOS1, CALN1, ESR1, IL2, ADAMTS10, ACTA1, VPS37D, NAA10, DLX5, FGF9, PTH1R, FBXO28, BGN, POMT2, GPX3, SDHC, CAPN1, RAB5A, EWSR1, TBC1D23, NFKB1, MRPS16, NPHP4, NSDHL, GHRH, FXN, CEBPB, MLXIPL, TPM2, BMP7, WNT3A, TNNT1, IQCB1, MKX, ABCB1, MYH14, TBR1, PTEN, SPP1, INVS, RASA1, COL5A1, ABCB11, ASPN, CXCL8, IFNG, MCOLN1, STRA6, INTS12, RPGR, NOS3, NPHS1, PNPT1, SOX4, NAA25, TNFSF11, PYCR1, TRAF6, WDR90, TAB2, FMOD, H3-7, LTBP3, ACTA2, DZANK1, NAA40, MKI67, TGFB2, TBL2, AGO1, VWF, PMM2, PKD1, NAA30, PDGFB, COL9A1, COL18A1, MIF, CA4, OTX2, TIMP2, RUNX1, TLR4, FBXL4, PRDM5, TONSL, ATF2, TM7SF3, RPL11, GPT, SMN2, GTF2IRD1, CD36, STAMBP, SBF2, SDHB, ICAM1, EIF4E, APP, NPC1, VSX2, MN1, RYR1, SLC17A7, IDH1, PIK3CG, DOLK, PQBP1, BUD23, CFH, BCKDHB, VPS13A, BCL2, RUNX2, CHD7, ABCA4, DNMT3B, KLHL40, NOTCH3, PDE4A, LAMB1, ALMS1, INS, WHRN, FBLN5, POLR3A, MYOG, USP8, SGCA, PDZK1, SYNGAP1, DES, ZNF469, GAD1, FOXG1, NRCAM, COQ8A, RAF1, ADCYAP1, TACR1, FGF10, FBLN2, SLC29A3, CYP2D6, DPP6, CDKL5, TMTC1, ESR2, SUCLA2, DNM2, AKT2, C9orf72, BAZ1B, IL38, PDLIM3, NGF, FMR1, RPS6KA3, BBS1, GREM1, APOH, PRKG1, TCAP, MYH7, SMPD1, PSMB2, TPM1, DCN, B3GALT4, FLNB, CCDC78, SETX, ETFA, TCTN3, GSTP1, OCA2, TGFBR3, SST, FREM1, PCDH10, JUN, FKBP1A, SCN2A, FAS, WNT5A, CFL2, MED12, THSD4, LDB3, MMP9, HBB, HTT, KIT, HAAO, WWOX, B3GALT6, TANC2, RAB3GAP1, FBN2, GJB1, FLNA, RAB39B, SIL1, EMD, IL1B, NR1H4, TCOF1, NHERF1, COL1A2, CDH2, SEMA3C, SCN1A, NPY, MFAP2, ATP4A, ADAMTS5, ACVRL1, COL10A1, TRAPPC3L, CLMN, TUBA1A, TGFB1, GRIN2B, B4GALT7, TNNI1, MMP2, CDX2, ARSA, GLI3, NFE2L2, NAA15, MAPK1, SEMA3E, TET1, ASAH1, CXCL1, MYBPC3, NEK9, TGM2, PAX6, GAA, LAMA2, HPX, MAP3K7, TBX20, CCDC22, PGR, KL, ACVR2A, RPS6KA1, GAPDH, DLG4, OFD1, AKT1, ALB, PRKACB, DACT1, ACAN, DKK1, PSAP, NPHS2, AGER, SERPINA1, ADAMTSL2, TTR, MYH3, FBN1, PAH, MCPH1, ERCC4, LGALS4, RPL10, LAMP1, CANX, ARID1B, SLC2A10, ENG, FURIN, WNT1, CASQ1, LACTB, MMP14, WRN, DNA2, SLC26A2, COMT, MYL2, HELLS, IGF1, PRG4, CACNA1B, CABP1, PIK3C2A, NRXN2, CSF2, CD40LG, H2AC20, TTN, PAX3, CNTNAP2, MAML2, MYD88, BRCA1, CD68, RYR3, ADORA2A, G6PD, MYH6, BRAF, IGFBP2, DUX4, NQO1, EXTL2, H3-3B, UFD1, SOX9, ERCC8, PRKG2, GPX1, ASPH, CD40, AAAS, APOE, MRTFA, ATF6B, POLG2, CHST5, TJP1, H3-5, GRIA1, NPHP3, COL9A3, COL1A1, CTSD, IL1R1, CEP290, RAB6A, CAPN3, TGFBR2, FZD9, KRT7, GLB1, ATXN2, SH3PXD2B, DMD, ANK1, PLAU, HNRNPH1, EFEMP2, UBE2A, COL11A2, SLC11A1, FGF4, IFT140, NBAS, RXRA, UBE3B, INSR, RYR2, IFT56, PTGS2, S100A9, TBX22, COL11A1, COL3A1, MEF2A, VCAN, VDAC1, TSHR, PXYLP1, STAB2, SLC1A2, PRL, ELANE, EDN1, PRKACA, VIP, AMY2A, CKMT2, IGFBP3, KDM2B, ABCC9, BCL2L1, MMP1, MAP2K1, RTL1, ADGRG6, GLUL, FAM20B, HYPK, NAA20, MGAM, PRKAR1A, FKRP, GSK3B, TGFBI, PHOX2B, MAPK14, EPRS1, HNRNPK, KIF7, REN, LRRC7, SKI, CHPF2, TMOD1, ADRB2, MBTPS2, EXTL3, COL4A2, POLG, IL4, BCHE, IL1RN, DYM, CTSG, NT5E, PAX2, BMP1, IER3IP1, NGFR, SOST, NDUFAB1, DNAJC30, ABCC6, HSP90B1, ADAMTSL1, PTPRC, IL13, PLEKHG5, GALNT3, PLOD1, CSGALNACT2, PCNT, MARK3, CDH1, XYLT2, YWHAB, GCH1, CCL11, PXDN, IFT20, IFT172, SLC4A2
Column: medi-104-e41917-s003.xlsx-Sheet1-GnenCards

Genes (22): DLG2, DLGAP2, COL9A3, DLGAP5, MVP, DLG5, ASPN, DLGAP3, DLGAP4, MMP19, PAX6, SIX6, CILP, DLG3, DLG1, DLGAP1, COL11A1, DLG4, DCHS1, CDH19, DZIP1, THBS2
Column: medi-104-e41917-s003.xlsx-Sheet1-OMIM

Genes (1207): MYC, MYOG, MID2, DLGAP1, CD44, SIRPB2, ADCY10, PARP1, SAMD14, AGO1, UCHL1, WNT1, LDB3, PXDN, DNAJC30, STPG4, HSPG2, PDLIM3, ERAP2, SUCLA2, C9orf72, TJP1, USH2A, IL22, PLS3, PDHA1, DYM, ANXA3, DRD3, TM4SF19, KCNN4, GRIA2, PNPT1, TNNI1, SCARA5, POMC, MIA3, AFG3L2, ATF3, FBLN5, AAAS, SLC39A13, RXRA, SLC29A3, WRN, IGF1R, COL18A1, NOTCH3, CRH, SKI, GH1, PIK3CG, HSPA5, MIF, FBXL4, PSMB2, GAA, STUB1, CTNND2, DCN, CD40LG, ZIC3, MMP13, FGF18, NRXN1, KRT86, CBS, ALDH2, CFL2, MBL2, B4GALT7, ADAMTSL1, YWHAB, APRT, GDNF, TPST1, WNT5B, ATF6B, SGCA, MYPN, STAT3, DOLK, ADAMTS4, RAB5A, PYROXD1, KMT2D, DACT1, ADAMTS5, LEP, ADA, IGF2, PCDH10, FBN1, RPS6KA1, TBX20, PDE4A, CDKN1C, CTCF, MAGI2, NEK8, NPHS2, H3C12, ALB, PRKG1, KBTBD13, CDK19, IL15, IL3, ACE, VCAN, HCCS, EXTL3, EP300, LAMP1, ADGRA3, ENG, SLC35F3, ZNF549, PLPP2, PDGFRB, RETN, MZB1, PTPN11, IL1B, KIF20B, THSD4, OR6K2, LEKR1, ATXN7, GDAP1, CSF2, EWSR1, GRIN3A, GJB2, SGCE, PRKACA, RAB3GAP1, RYR3, BGN, SMARCA4, SPTBN1, RAB39B, OLFM4, HSPA8, DNMT3B, HSPA4, COMT, PCNT, TGFBR2, SOD1, NPHP1, RUNX2, TBL2, B3GNT5, MAPK14, SH3TC2, STRA6, COQ8A, EGFR, NFKB1, HSP90B1, KIF11, TGFB2, TSPAN6, FCGR1A, TTN, CUX2, AZU1, GPLD1, GSTP1, GSTCD, DZIP1, WNT5A, ODAD4, KIF1B, BRCA1, MITF, SLC25A1, PLOD1, CASR, MFAP2, ISLR2, EXTL2, SOFU1, APEX1, HSPA1A, COL10A1, KCTD3, ADCYAP1, CALN1, FGF10, FBLN2, B3GALT6, ASAH1, VCAM1, P3H2, OSBPL6, CENPL, ADGRG6, NUF2, DLX5, RPS6KA3, GJA1, CKM, MTHFR, FAS, HDAC9, TERT, CDH2, GAL, NLRP7, NOD2, CRHR1, POLR3A, IL1R1, LACTB, UBE2A, ABCA1, OLFM1, FXYD1, HMGB3, BSCL2, IL17A, MT-ATP6, MBTPS2, HPR, NEK9, ITGB1, HAAO, TMEM67, TNFRSF17, NAA40, PLA2G6, LRRC36, BUB1B, NAA15, SLC10A7, CAT, JHY, ZNF528, VEGFA, FGFR1, GRM1, SLC16A10, GRIN2A, FTH1, CCL2, SLC4A4, THBS2, KL, ADNP, DNMT1, PLD1, GTF2I, SDHB, NPHS1, AGK, TSSK4, MED13L, CLCN7, ARRB2, CLMN, B3GLCT, GCH1, SLC26A8, PHOX2B, BAMBI, CALML3, IHH, MADD, FRMD7, PGR, LZTR1, NOS2, INVS, ASPH, GATA4, SIPA1L2, JCHAIN, CCL5, GPC6, ALMS1, PHEX, FBN2, SETX, BMPR1B, ABCB6, KLHL31, ADORA2A, PDGFB, APP, AMH, BAZ1B, CDH19, WNT3A, ALK, SLC4A2, ANKH, PANX2, TTR, KRT7, CPNE6, EGF, CALCA, RB1, PKD1, HTR2A, BAZ1A, ADAMTSL2, STX1A, TSHR, ADM, NLRP2, ZNF469, SCAMP5, FZD9, PTGS2, HCRT, ELN, PLD4, MYH6, GDF5, TGFB1, ST6GALNAC3, JUP, KRT18, MAP2K2, MTBP, PLEKHG5, NF2, SPC25, PIK3C2A, DLG4, KNG1, EDNRA, ABL1, TNFRSF21, COMP, DLG1, COL9A1, IFNG, MYOT, SP7, GLDC, CSF3, NIN, CBL, NDUFAB1, CA4, SRC, ESRRA, CDX2, TP53, SERPINF1, KCNJ15, MMP9, SIL1, NRP1, LTBP2, CD4, CSGALNACT2, COG4, BIN1, GLI3, MMRN1, CLCN5, LIMK2, GALNT3, CASP9, GRM5, HMGA2, EIF4H, PLAU, SST, FCAR, PMS2, PTPRC, IL2, ATP12A, PXYLP1, ATXN1, BDNF, ACVR2B, CD34, BAG3, H2BC21, EDN1, ERCC8, TET1, HIF1A, SEMA3C, SLC29A4, SLC26A4, UFD1, AMY2A, IGFBP2, IL1RN, HS6ST1, EPHX4, MED13, DVL2, NAIP, WWOX, MYH14, GBP6, DNA2, IGFBP3, EFEMP2, RAF1, HPDL, GCLC, CST3, MCPH1, GLUL, KDM2B, DLGAP4, CLEC2D, CLEC4E, FHL1, SLC25A4, ZNF816-ZNF321P, C3, MSX2, ZNF285, S100B, MATN1, STEEP1, COL9A2, HUS1B, CAPN2, NTRK2, NPY, SYNM, DLG3, GINS2, TXN, RBFOX3, ACVR2A, AXIN1, ESR1, RHOA, CXCL8, KCNV2, MEF2A, OXT, MSX1, ECHDC3, TBR1, CNTNAP2, RAB6B, NT5E, NAA25, FAT4, SPARC, NR5A1, SERPINA1, TMTC3, SLC6A4, POLD1, KRIT1, NAA50, MGP, ESCO1, TMEM53, AUNIP, TAB2, FUS, SMPD1, LDLR, RPL10, NF1, TNFRSF11A, DNAH8, PRL, TNF, PAH, ANXA5, COL6A2, ARG1, HELLS, PITX1, CEACAM1, DAG1, FASLG, CEP290, SLPI, CXCL1, SKA3, BNC2, CHST11, ASPN, PEX1, IL13, VPS37A, TSC1, FOS, ACHE, NRCAM, NOG, ACAN, COL12A1, BCL2L1, BBS1, CNN3, WDFY3, MYBPC3, CDH23, IL33, CD8A, DYNC1H1, GLA, LIF, IDH1, RET, ATF6, GREM1, BCL7B, MECP2, CRHR2, VPS13A, GDF2, INSR, UBE3B, FMOD, IL5, FLNC, SERPINE2, NPY2R, TBC1D23, ADAMTS10, PDE2A, B3GAT1, DBH, WNT4, PRMT7, MFAP1, DLK1, SMAD2, GK, AKT2, COL2A1, CFH, ENO2, TBX22, ACSL1, TRPV4, ADAM17, TGM2, PRKG2, FGF4, FREM1, ATF4, HFE, IL21, ADAMTS7, NEB, NSDHL, KRT5, BUD23, HLA-DQA1, PTH1R, XYLT1, SBK3, LRP2, CHST6, ZDHHC21, REN, UPF3B, NFKBIA, SOST, DNM2, METAP2, VDAC1, HNRNPH1, CDK8, VIPR2, JUN, TEK, SSC5D, MFN2, IFT140, AR, HPX, CYP4F2, CCL11, COL4A2, TACR1, TENT5A, FXN, TGFBR3, LTBP1, CREB1, SLC17A7, IL18, DIAPH3, SYNGAP1, BCL2, PURA, CAPN3, PPBP, KIF1A, ELANE, LMNA, FAM20B, MYL9, GSN, LRP5, NEU1, CYP27B1, VPS13B, CHEK1, TRPM6, CANX, TRAPPC3L, TARDBP, TYR, CHPF2, THY1, KANSL1, FBXL13, LTBP3, CDH1, GPX3, MEN1, TFAM, MRTFA, FKRP, ETFA, CD163L1, ALPL, TNFRSF11B, WHRN, TMEM88, KIF20A, HOXD13, CRYM, IL38, CTNNB1, CKMT2, HP, TGFBI, LOX, GSK3B, GUSB, H3-4, NOS1, GSTM1, CREBBP, KIFC1, TSGA10, TXNDC5, COL3A1, TGFB3, F2, SP1, APC, APOBEC3B, ZNF215, SDHC, AQP3, MSH6, CCNB2, DLGAP5, FGF1, ROR2, SDHD, STOX1, LGALS4, GM2A, MPO, TUBB2A, HYPK, FURIN, DICER1, HSD17B1, KLKB1, COL11A2, IL37, MYOC, MYLK, MOK, CCDC78, FGF7, HSPB1, LRRC7, PIK3CA, CD38, CDKN3, NR1H4, SH3PXD2B, CLEC4D, HNRNPA2B1, AHSG, GPT, OTX2, CALM3, DLG2, AVP, TMIGD3, COL11A1, ANK1, NAA20, VIP, SCX, ALKAL2, DZANK1, TCTN3, NPHP3, VPS13D, APOH, CCNC, PTPRM, PIH1D2, NAA60, OPRM1, SMARCA2, SRY, SBF2, SELP, KANK1, EPRS1, CASP3, GBA2, FKBP1A, DMP1, NAA11, MT-CO2, COL1A1, ZP2, HTR1B, IL10, MED12L, MYH11, TPM3, PYCR1, DPP6, IGFBP5, MCOLN1, AIM2, NHERF1, CAPN1, TWNK, AFF2, WDR90, RNF225, CAMP, CLEC5A, COL5A2, SLC11A1, SOX5, SMAD3, GFAP, KLHL40, OR10A5, FBXO16, SCN1A, ACTA1, STAMBP, GRIN2B, STX6, TIMP1, IL4, CCN2, DCHS1, XYLT2, DLGAP3, APOE, CDCA2, HTT, PTHLH, GAP43, CDKL5, ADSL, MRPS16, CYP2D6, CR1, TNFAIP6, CTSG, ACVRL1, OR2B2, PPP1R14A, COL5A1, ACP5, CHST14, GSTT1, CASK, NBAS, LIMK1, DYSF, SYDE1, TCAP, IL1R2, INTS12, POMT1, LAMA2, ABCB11, LAMA5, INF2, NTRK1, SLC26A2, RAB23, GK3, BAX, ADGRG1, ZEB2, RYR1, OCA2, MVP, METTL27, CRP, PVALB, GLB1, CHST3, FAM184A, WDR5, CALML4, BMP2, TONSL, TNNT1, FOXE3, BUB1, FANCA, CILP, IDUA, BGLAP, SLC2A10, NGF, SOX4, EYS, B3GALT4, LIN7A, PLCB3, HNRNPK, VWF, SPG7, GLYATL1, SI, GARIN1A, SCN10A, NOS1AP, MAPK1, CREB3L1, GAPDH, BCKDHB, B4GALT5, CYP27A1, RASA1, SELL, TRPS1, MFSD2B, DNAJB6, H3-7, GPX1, GC, COL9A3, STAB2, SLC9A6, FLNA, HAX1, BANF1, ARID1B, CASQ1, ERCC4, HMOX1, SOX10, MMP1, SLC1A2, TMEM270, IBSP, CLEC18B, FMR1, SLC37A4, CTSD, PTN, WNT10B, S100A1, FBXO28, NPC2, POLG, TMTC1, HMMR, CDKN2A, TAP1, CDKN1A, GTF2IRD2, CKB, COL6A1, MAP2K1, IFT172, POMT2, ACTA2, MBD3L5, ESR2, PQBP1, AP1S2, F5, CD68, PRKACB, MMP7, BRAF, APCS, SMN1, AKR1C1, CCK, NQO1, MAML2, CCDC22, IL1RAPL2, COL1A2, PTK2B, ATP4A, KRAS, INS, HSPA6, RPGR, POLG2, SARM1, TRAF6, CAMK2A, PIK3CB, PCDH15, NOTCH1, DKK1, IER3IP1, PSAP, H3-5, NGFR, ZNF488, PTS, TSC22D2, FGFR3, BCOR, HEPH, GPHN, CKMT1B, ATF2, ACVR1, CXCR2, RPL11, SIX6, SEZ6L2, FAM131B, CHRNA5, KIAA1217, ADAMTS17, GJB1, CEACAM7, TLR4, ASIC3, MYOM2, TPM2, TSC2, ITGAM, PDE5A, PAX3, VIM, FGF2, LRP4, TMOD1, NPC1, AQP1, EPO, CX3CL1, MN1, NOS3, EXTL1, BCHE, ADRB2, PRG4, CCR9, FZD3, G6PD, CHST5, IL6, GAD1, GORAB, CD36, MATN3, SLC9A3, GHRH, CTSK, CEBPB, MMP19, TNFSF11, PABPN1L, USP28, IQCB1, MCEMP1, ACTC1, SLC26A3, MMP2, PCGF1, AKT1, RAB3GAP2, RRM2B, LRRK1, CP, NAA10, HSP90AA1, NRXN2, PAX2, SMAD4, BMP1, DLGAP2, B2M, SLC4A1, PKDREJ, MED12, SALL1, FOXG1, MYD88, TRIP13, MYH7, RAB6A, LRG1, PAX6, PTEN, MYH3, IL1A, PSTPIP1, MARCHF1, CHD7, CSF1, NFE2L2, WT1, OFD1, MUC16, HS2ST1, CD40, LRP6, CABP1, ABCC9, FGF8, DSPP, VCP, FN1, BMP7, ICAM1, EXT1, NSD2, CD160, MMP14, PRKACG, NFIX, AJAP1, PKM, ARSB, MYO7A, MADCAM1, PDGFRA, ADAMTS3, CAV1, HBB, SCN2A, TPM1, CXCL12, MPZL1, H2AC20, IGF1, TAF1, SMIM31, F3, MAP3K7, TMEM253, SLC22A4, STRADA, PRPH, LCN2, LAMB1, SOX9, IL18RAP, NFATC1, PLAG1, TIMP3, KIF7, ATP6V0A2, ABCC6, FKTN, ABCA4, ARSA, PMM2, PRKAR1A, FGFR2, H3C13, DLX3, ABCB1, CDNF, MLXIPL, VPS37D, CYCS, PABPC1, RYR2, ATXN2, SPRED2, MAPK3, ZFP2, VKORC1, ATRX, FTO, SNRPN, GNAS, THOC7, PLIN4, SLC6A17, MUC1, RPS6KB1, KCNH4, ENPP1, EIF4E, H3-3B, MGAM, CNMD, KIT, VTN, NANOG, TNFRSF1A, DES, MARK3, MKI67, ACSBG1, MTOR, PPARG, DMD, NPR3, FGF3, TUBA1A, RUNX1, OR1L3, POSTN, PLG, PDZK1, GSR, TGFBR1, ECE2, GTF2IRD1, PAPSS1, MBP, SLC22A15, SMIM1, IFT56, CTNNA1, MKX, SERBP1, SPATA22, RTL1, EMD, USP8, DLG5, NCAPG2, CACNA1B, SMN2, CHAT, PLIN5, ZNF45, MYL2, HJURP, BMP4, IRAG1, AGER, SELENON, MMP3, GRIA1, MAML3, SPP1, TBX3, VSX2, IL23A, FGF9, KLK3, FLNB, PRDM5, SEMA3E, S100A9, TCOF1, TIMP2, GALC, FA2H, BIRC5, CALB2, B3GAT3, SLC25A10, VDR, TM7SF3, HDAC2, PEX12, MMP8, CLCN3, LTF, PRPS1L1, QDPR, TRIP11, CACNA1S, NAA30, CFTR, NPHP4, TANC2, DUX4, LGALSL, ESCO2, IFT20, CHRNA3, BMPR2, BMP6, LYZL1, EMP1, ADIPOQ, OIP5
Column: medi-104-e41917-s003.xlsx-Sheet1-All_symbol; medi-104-e41917-s004.xlsx-Sheet1-Disease

Genes (90): MAPK14, STAT3, CAV1, CD40LG, ADIPOQ, TNF, PLAU, GSK3B, RXRA, BIRC5, CASP9, GSTM1, NOS2, PARP1, MAPK1, IL1B, CHEK1, CASP3, NFKBIA, TP53, ESR2, RB1, BCL2, PTEN, NFE2L2, HMOX1, HSPB1, MPO, MAPK3, GSTP1, RUNX2, RASA1, MMP9, GSR, MMP1, SOD1, CTNNB1, ACHE, ICAM1, AR, RAF1, IFNG, IGF2, CRP, AKT1, PPARG, TGFB1, CCL2, MMP3, IL2, PTGS2, CDKN2A, COL3A1, BAX, INSR, EGFR, IL6, GRIA2, PIK3CG, MYC, CACNA1S, IGFBP3, GJA1, AKR1C1, VCAM1, HIF1A, FOS, ADRB2, IL4, CXCL8, OPRM1, BCL2L1, IL10, IL1A, HTR2A, ESR1, CAT, COL1A1, LDLR, SPP1, CTSD, PGR, SLC6A4, CDKN1A, SLPI, EGF, MMP2, VEGFA, NQO1, F3
Column: medi-104-e41917-s004.xlsx-Sheet1-intersection_targets

Paper: PMC11936605
